Paper: PMC8605302
Source: Rummagene, which extracts columns of genes from supplementary tables. Genes are given as human symbols even where the study used another organism, and not in the table's order.

Column: mmc1.docx-0-Antigen
Genes (15): CD34, CDX2, MUC5AC, MUC2, SMAD4, HMGA2, KRT7, PDPN, WT1, NGFR, KRT5, MUC1, MCAM, MUC16, MUC6

Column: mmc1.docx-1-Antigen
Genes (7): MUC1, CDX2, MUC5AC, MUC2, MUC6, KRT7, MUC16
